Paper: PMC9354790
Gene lists read by software from the paper's tables and supplementary files (Rummagene). Names were converted to human gene symbols, whatever the organism studied; row order is not kept.

Column: fnmol-15-807671.nxml--Number
Caption: (PET). The clinical features of the patients included in this study are summarized in **Table 1**  Clinical characteristics of patients with intractable TLE and control patientsT1T2T3T4T5T6T7T8C1C2C3C4C5C6C7C8
Genes (9): C2, C3, C4A, C5, C6, C7, CD1A, CD4, SLC25A5
